Gene lists read by software from the paper's tables and supplementary files (Rummagene). Names were converted to human gene symbols, whatever the organism studied; row order is not kept.

Genes (9): ANP32A, LGALS1, SUCLG2, SMARCA4, HMGCS2, TUFM, ETFB, UQCRC1, ANXA5
Column: 41598_2021_Article_87003.nxml--Gene_name
Caption: different cancer stages, the differentially expressed proteins and the unique proteins were investigated. Table **3**  Differentially expressed proteins and unique proteins commonly quantified in FFPE and OCT preserved samples (T2/T3 vs Ta/T1) and their relevance in cancer researchLog2 fold changeLGALS1ANXA5UQCRC1SUCLG2ETFBANP32ASMARCA4TUFMHMGCS2

Genes (72): MTCH2, NDUFB10, TES, ARL1, VDAC3, PPA2, HSPA2, AP2M1, STK4, REEP5, LIMS1, SLC25A6, TWF2, HIBADH, SUCLA2, SEH1L, CD47, IFI16, RPL37A, FERMT2, DCTN2, SNX2, ATP5PD, PSMC3, TOMM70, BCAP31, ACTR1A, STK24, SCARB2, C5, PTPRC, PTPN6, COPS6, DLAT, DCTN1, CAV1, UBE2M, ZMPSTE24, NPTN, COX4I1, BZW1, NCKAP1, SNX6, SFXN1, TRIM25, COX7A2, RPL28, NOP58, AP1B1, NOP56, C1S, MECP2, ACAT1, UBLCP1, SLC25A4, CYCS, HM13, LONP1, TMED7, TMED2, FHL2, LRRC59, ATP5MK, APOB, PSMD1, DDX21, DLD, MYH10, ATP5PB, NIBAN1, SDHB, COPS2
Column: 41598_2021_87003_MOESM3_ESM.xlsx-Unique_proteins_OCT-Gene_names
Caption: zero samples in the other method in OCT and FFPE samples, respectively (Supplementary Table **S2**)  Supplementary Table S2

Genes (704): HNRNPH3, ACTR2, MYO1C, RPLP2, RALY, PPIL1, EFHD2, HNRNPUL2, FGB, TUBB, HSPA4, RBM39, EIF2S1, CCDC124, ATP6V1A, EIF3F, JCHAIN, EIF3I, CLIC1, H1-2, SUCLG2, BGN, NIT2, NPEPPS, CAP1, HNRNPF, ANXA1, CS, RPL13A, APEH, ESYT1, CYFIP1, TAGLN, APOA4, KHDRBS1, S100P, PRDX4, LMNA, PKM, HSPB1, COX5A, ACTR3, TXN, CAPS, SF3B2, UQCRH, CTNND1, PGM2, GOT2, RPL7A, RPL3, RARS1, RPS10, HSD17B10, SRSF6, TPI1, PHGDH, LYZ, EIF4G1, TUBB4B, COPE, MYG1, C1QB, PDIA3, APCS, CP, GNB2, CMPK1, PYCARD, EML2, VAT1, SERPINB1, DEFA1, XRN2, ARPC1A, PAFAH1B3, ACTA2, PPP1R7, VCL, CTSB, ALDH9A1, RPS28, AKR7A2, ANXA7, HNRNPUL1, TMED9, DPT, SNRPD2, CCAR2, ETF1, RPS3, RRBP1, SNRPA1, PAXX, GLO1, CCT3, GSTP1, RPSA, DBNL, DNPEP, PGRMC2, RPL27, PFDN6, PSMB5, MAPRE1, SH3BGRL3, CBR1, ACO2, PGAM1, ARHGDIB, EMILIN1, DHX9, CCT7, GMPPA, NUDT21, TPT1, FLNB, LAMC1, RPS6, AKR1A1, TBCA, HNRNPH1, RPL7, ECI1, RPS17, PTBP1, GART, CFH, AKR1B1, DPYSL2, CTSG, SRSF7, S100A4, RPL22, SRI, MPO, ASAH1, DYNC1H1, UQCRC2, SYNCRIP, EIF4A3, NID1, ALDOA, KHSRP, HNRNPA0, GPX1, TPM1, FKBP1A, STIP1, PDHB, SAMHD1, G6PD, STT3A, DTD1, OTUB1, TPM4, CRK, TRA2A, PSMD3, HYOU1, HNRNPU, PPP1CA, HPGD, NUMA1, GANAB, LAP3, PSMA7, FGG, TMSB4X, MDH2, ITGB4, NAPRT, NDUFS3, TRA2B, AP2A1, CA1, CNN1, RPS23, LDHB, SERBP1, UBQLN1, PRDX3, LUM, RPL18, CLU, EPRS1, MAP4, COMT, SHMT2, HPRT1, BANF1, ENO1, CTSZ, RACK1, TXNDC5, PGLS, GNAI2, RPL10A, PCK2, PYM1, RBBP4, PDAP1, TXNDC17, RPL4, VIM, DDX39B, MYLK, FGA, RPL12, APMAP, CAPN1, AP2B1, VTN, RNH1, SORD, COL6A1, LRRC47, LMNB1, BUB3, FBLN1, MIF, RNPEP, CIRBP, CANX, MARCKSL1, APRT, APOE, HLA-A, RPS5, SUMF2, SH3GLB2, CAPNS1, GDI1, LGALS1, APEX1, EWSR1, CFL1, ETHE1, CAND1, PSMB3, CCT5, SAP18, PSME2, HSD17B4, THRAP3, TUFM, VASP, ATIC, RAP1B, PEPD, PPIA, CCT6A, SRRM2, ANP32A, H1-0, MAOA, PEBP1, PDCD6, RPL6, PDHA1, RPS11, RBM14, ALYREF, AHNAK, FBN1, CAST, XRCC6, ERP44, SOD3, PCBD1, FUBP1, MAT2B, RPS14, MDH1, FBP1, EPX, RCC2, VARS1, TPM3, GNB1, GSTK1, OXSR1, OSBP, SRSF1, FBLN5, WDR1, RPL35A, RPS3A, MYOF, TKT, DYNLL1, ELOB, SEC31A, P4HB, RPS20, PURA, FABP5, HP, HBD, PUF60, RPS21, RPS12, PSMA1, LGALS3BP, EFTUD2, CLTC, CORO1C, GDI2, RPS19, PCMT1, TGFBI, PGK1, PFKP, DES, TCP1, FH, MYH14, COPB2, ADPRS, HLA-C, RAN, SNRNP70, EIF4H, GOT1, HK1, RPL36AL, TACSTD2, HNRNPAB, CRABP2, RPL13, IDH1, EIF4A1, NUCB1, DDB1, PLG, RPN2, ELAVL1, PFN2, ERH, ATP5F1A, SF3B1, HSPE1, YWHAZ, SARNP, RPL30, PGM1, KCTD12, ACTN1, H1-5, RPL27A, SRSF3, RUVBL2, RBM8A, CALR, EHD4, LAMP2, PSMC2, RPL17, CAPG, MVP, SERPINA3, NAMPT, SFN, SNRPD3, CRIP2, HSPA8, HSPA9, TIMM8A, PSMD5, RPL5, FKBP4, ETFB, NAGK, PPP1CB, YWHAG, SMARCA4, CAPZA1, YWHAE, HNRNPM, CPNE1, ATP5PO, ARPC2, ADAR, RPS13, HNRNPL, NUCLEOLIN, RPL23, LMNB2, UBA1, DTYMK, PSMA6, CKAP4, S100A8, RPS7, G3BP1, PLIN3, SERPINH1, NARS1, PSMB8, CNPY2, PPA1, TUBA1B, GAPDH, SSBP1, ARHGDIA, LAMB2, HSPG2, PCBP1, RHOA, LCP1, EEF2, PRDX6, ILF3, ATP1A1, KPNB1, ALDOC, SOD1, FLNA, LASP1, RPL36, HNRNPR, RAB5C, HUWE1, RPL23A, DHX15, TYMP, COTL1, UBA2, IQGAP1, SELENBP1, PSME1, HNRNPD, EIF6, RPL8, CD44, HADHB, TLN1, SF3B3, CTNNA1, PA2G4, RPL21, PNP, C3, SPTBN1, NID2, RPS18, TINAGL1, PSPC1, DNAJB1, NONO, EIF3B, SUB1, HNRNPA3, RPS16, SERPINB6, LAMA5, TPP1, LDHA, ATP2A2, PML, AHCY, HNRNPK, DDX5, SH3BGRL, MAT2A, USP5, NACA, EMD, PDLIM1, DDI2, F13A1, HDGF, RPS25, TPD52L2, COL18A1, CAPZB, GRN, CORO1B, JPT1, VWA1, SRP9, PFN1, PRDX1, PYGB, FKBP3, CNOT12, PSMA3, APOC3, COL1A1, TF, PRKCSH, UBE2V2, TRIM28, ERO1A, PSMB4, JUP, PSMB9, DDX3X, RAB10, ANXA4, RPS15A, APOA1, RAB14, PSMB2, CALD1, UBQLN2, DSP, HNRNPDL, ILF2, ADSS2, RPL24, RPL11, PSMB1, PHB1, NHERF1, NAPA, CCT2, TGM2, GRB2, YWHAB, FN1, PLEC, F2, CBX3, PMVK, PRKAR2A, LPP, HSP90AA1, FSCN1, MCM3, RANGAP1, COPA, ABHD14B, ANXA11, YBX3, HNRNPC, PYGL, RPS2, SEC22B, HSPA5, PPIB, MCM2, GSTO1, CPSF6, COL6A3, A2M, S100A11, ARPC3, PDIA6, PFKL, VCP, MYH9, XRCC5, MSN, EEF1D, UQCRC1, ECH1, ARPC4, PADI3, MYL6, PSAP, HNRNPA2B1, HMGA1, COL4A2, SPTAN1, ACTN4, TALDO1, ANXA6, CAPZA2, CCT4, NAP1L4, PDIA4, EPPK1, HSPB6, POR, CNDP2, IGL, SND1, CALML3, XPO1, DDOST, DPP3, STMN1, HDLBP, CAT, CTSD, FARSA, PSMA5, RPL9, RAB1A, RPL14, DPP7, MYH11, COL1A2, HSPD1, NSFL1C, IDH2, HSP90AB1, LGALS3, SNCG, FUS, GPI, YBX1, RPS9, YWHAQ, FTH1, ACP1, RPN1, A1BG, PSMB6, LTA4H, S100A6, LTF, TAGLN2, RPL10, LSM3, PSMD2, RPS27, SNRPF, PCBP2, CYB5A, PSMD9, HBB, CCT8, ACLY, RPS8, CTTN, KRT18, EZR, HLA-DRB1, PDXK, PRDX2, RAB2A, SNRPB2, NPM1, COL6A2, KARS1, DYNC1I2, EIF3A, USP14, DSTN, RPL18A, FTL, STAT1, RBMX, RPL38, UGDH, COL4A1, PGD, PSMC5, SRSF9, HNRNPH2, C4BPA, CSTB, BLVRB, FASN, DCPS, RTCB, SNRNP200, EIF4B, PRMT1, OGN, CDH1, S100A9, GAA, ATP5F1B, RAB7A, SLC4A1, SFPQ, RPS4X, DFFA, TIMM13, RPRD1B, AGR2, HPX, DDAH2, PARK7, PPP3CA, STT3B, IMPDH2, H4C1, PRDX5, SON, HBA1, DARS1, PRKDC, HSP90B1, ARF4, ANXA5, EEF1G, HACD3, MYL9, RAD23B, DDX17, CORO1A, SF3A1, RPL31, PTGES3, VDAC1, MATR3, HSPH1, DLST, COL14A1, AKR1C1
Column: 41598_2021_87003_MOESM5_ESM.xlsx-FFPE-Gene_name
Caption: both models is well explained, and that the samples are perfectly separated (Supporting Fig. **S4**)  Supplementary Table S4

Genes (1159): PRKAR2A, SNX6, RPL11, AP2A2, SRI, SFPQ, USP5, TXNDC5, CYRIB, EIF3D, PRKDC, RPS2, H1-2, RPL18A, EIF4A3, EML4, FBN1, ERGIC3, SGPL1, SYNPO2, COL18A1, AP2M1, SNRPD3, PSMD11, VPS35, GART, AIMP1, ITGA2, RPL10, RECQL, TALDO1, RPL10A, SAMHD1, OGDH, ALDH9A1, NIT2, FAM120A, DPP3, ARF5, DARS1, ASPN, CHCHD3, RPL28, C8G, AGT, DNAJB1, CLTC, LMNB1, EEF1D, APEH, PARVA, HNRNPL, H1-0, CTBP1, LMOD1, ARCN1, UBR4, S100A10, GNAS, OLA1, ACP1, FTH1, AK1, CAPN1, RPL17, ETFB, HDAC1, CCT7, MAOA, DDX5, CD163, STT3A, RPL15, HLA-A, LAMA5, EIF6, ATP5PD, HSPA8, ANXA11, ATP5F1B, NAP1L4, CD47, CNOT1, ARHGDIB, MDH2, DYNC1H1, SH3GLB2, NUP205, AGRN, PPIA, SLC25A13, CYFIP1, SUB1, ARF4, COPB2, COPA, MIF, CISD2, CZIB, PRKRA, PARP1, HNRNPAB, OXSR1, ATP1A1, RPS19, ITIH2, SNRPB2, ME2, IGL, CDH1, SUGT1, RANGAP1, PPP3CA, ETFA, PRPF8, AHCY, ETF1, PPP1R12A, CAVIN1, NNT, G3BP1, GLOD4, XRCC5, UGP2, NUP93, EPX, RANBP2, SEC23A, TMEM205, DPT, RPL9, PRDX6, PRDX4, ACBD3, SLC16A3, EIF3K, P4HB, AARS1, DDX3X, PSMC6, TPM1, WDR1, IFI16, KPNB1, PTBP1, TMED7, CNN1, ACSL1, LAMP1, A1BG, HK1, EFEMP1, YARS1, ALDH18A1, ARL1, PRDX3, COPG1, HADHA, MYO1C, COL4A1, PCMT1, TUBB, HSPA5, PCBP1, RPS27, IGFBP7, ESYT1, CALML3, MCM3, RPS16, RPS4X, HSPD1, KTN1, PCYOX1, S100A4, CTSG, FASN, NASP, TMED10, TRIM29, NANS, LGALS3BP, UCHL3, LGALS3, C1QBP, SDHA, RPL27A, RAN, EIF4G1, LRPPRC, C1R, GANAB, NDRG1, HP, AP3D1, MAPK1, CNDP2, MYOF, RTCB, RPS3, RPL3, ILF3, AIFM1, ERLIN2, SQOR, SPTBN1, SH3GL1, SERPING1, COL6A2, ATL3, HNRNPH3, TNC, HSP90AA1, SNX1, TXLNA, EPHX1, GLG1, CAP1, RPS12, SH3GLB1, UNC45A, HNRNPDL, CAPN2, NCLN, OTUB1, AKR7A2, TFG, SFN, UQCRC1, CFB, DNAJB11, SF3A1, PUF60, HSD17B4, FKBP3, RPL7, DCPS, TUBB2B, STAU1, CHD4, LASP1, LRRC47, TXNL1, DEK, LCP1, LPP, PSMC5, HBD, RPL24, HPRT1, PLEC, RPL14, NUDC, TPP1, MECP2, CFH, COL4A2, TOP1, BUB3, PABPC4, ARPC4, EIF5, LAMC1, ARPC1B, PHB2, AMBP, DCTN1, STAT1, YWHAZ, STOM, CLIC4, HNRNPC, UBE2I, RALB, PDCD6, DES, C4A, YWHAG, PSMC4, XPO7, MYO6, AKR1A1, NHERF1, COL1A1, VCP, EEF1G, TRIM28, CRABP2, HNRNPA0, RPS10, PSME2, CAPZA1, UBE2L3, SUCLA2, EVPL, DSTN, C4BPA, HNRNPD, APOH, CAPZB, EPRS1, DNM2, IQGAP1, ELOB, DYNC1I2, DLD, RPL23A, MLEC, UBA2, P4HA1, HSPG2, EMD, RPN2, CCT6A, PA2G4, PRDX1, EWSR1, NAPA, AGR2, FBLN5, RPL35A, SERPINB6, MTCH2, STX7, RAD50, GNB1, ITIH4, SMARCA5, HADHB, RTN4, SRP68, RUVBL1, UGDH, PRPF6, IMMT, TINAGL1, C3, HNRNPF, RBM12, ALDH16A1, ANXA3, KHSRP, CAD, BZW1, APMAP, PSME1, ANXA4, PPP2R1A, RBBP4, ACAT1, SCP2, WASF2, AIMP2, H1-5, CPNE1, THRAP3, NDUFS1, ATP2B4, EIF3E, PSMA4, TKT, LAMP2, PAICS, COPE, AKR1B1, FLOT1, SERPIND1, EIF4A1, GCA, GPI, RPL6, TOMM70, SGTA, ATP5PB, ALYREF, ZYX, MYLK, TNPO1, TM9SF2, SRPRB, CYCS, SRSF7, PTPN1, YWHAH, SYNCRIP, PSMD12, RPL37A, C1QC, PLG, DDX17, MYL6, ITGB4, RPLP2, STT3B, COL6A3, HMGB2, OSBP, IDH1, FH, LMAN2, CAT, PSME3, DCTN2, GC, PSMD1, YBX1, RPL12, PTPRC, MYH14, RCC1, UBLCP1, GSTO1, H4C1, DNM1L, TPD52L2, HDLBP, SLC25A4, G6PD, RNF213, OGN, DLAT, SMARCC2, RAB14, SUCLG1, PYGB, AKR1C1, RPL30, SERPINB5, FBLN1, RPS13, RBM39, AIP, VAT1, ERP29, PLIN3, SLC25A3, EEA1, UBE2M, PPP1CA, ERAP1, RPS3A, BAG2, GDI2, PYGL, CTSD, ATP5MK, ERP44, RPS24, CTNNB1, TRIM25, RRBP1, CALD1, SAFB, ARHGDIA, FLII, TWF1, XPO1, GOLGA2, MYH10, ESYT2, WARS1, SRSF9, APOB, CBR1, IDH3A, EIF4G2, PSMD3, VCL, PNP, HLA-DRB1, RAB2A, NUMA1, LIMS1, TMX1, F13A1, ACSL3, PSMA1, AP3B1, DHX9, RPS23, TXN, BGN, NUP54, ATP6V1A, APOE, S100A8, CLU, FABP5, PSMB5, EIF3H, KCTD12, VDAC3, DDB1, DDX23, EIF4A2, PHB1, FLNA, PACSIN2, PRPF19, RPL23, RPL27, COPB1, AK3, PPP2R2A, ATP5F1C, FUBP1, PRPS1, DLST, DDAH2, SSRP1, EEF2, NIBAN1, ATP1B3, RPS28, CLINT1, EPPK1, LRRFIP1, NDUFV1, ELAVL1, CORO1A, UGGT1, HRG, PGAM5, GNAI2, ALDH2, MCAM, CNN3, HLA-C, SERBP1, CSTB, LONP1, SERPINF1, FGA, SEC22B, PRKAA1, CSNK2B, STOML2, AP1G1, HACD3, HYOU1, TAP1, RPS15A, PSMD4, LGALS1, C1QB, CELF1, NID2, HSPA2, PDIA6, FBL, ALDOC, DEFA1, FLNC, ACO1, SNU13, PSMB4, PML, TPM3, ABCF1, TMEM33, CDK5RAP3, DSP, NCKAP1, LAP3, CRIP2, TGM2, LAMB2, SNRNP200, LUC7L3, SERPINC1, PDIA3, HM13, FHL1, ARPC5, GDI1, NUCLEOLIN, MT-CO2, BANF1, TCEA1, AP1M2, ANP32A, GMPS, DDX6, FUS, ALDOA, HP1BP3, GFUS, LYZ, COPS4, SEH1L, GORASP2, PSMC3, CTNNA1, F2, IARS2, ACO2, ATP2A2, HARS1, PFKP, PSMD13, SLC25A1, FSCN1, PAFAH1B1, PRMT1, HBB, PSMA2, LTBP2, AFG3L2, DHX15, SNX3, CCT4, TSLIG3B, SND1, IPO5, FGG, TUFM, RPS25, VWA1, PRKAR1A, CBX3, PSMA7, HSP90AB1, RALY, PSMB6, NOP58, ENO1, AHSG, SERPINB1, MVP, ESD, TPR, RPL38, PSMD6, EIF2S1, DDOST, STK4, CTTN, RSU1, SLIRP, MBOAT7, RCC2, RAP1B, KARS1, AP2B1, SSR4, RPL19, U2AF1, CA1, DAD1, RBM25, DBNL, LTF, GOT1, PDHB, SRSF3, TUBA1B, TPM4, VARS1, ASPH, ATP5F1A, PPA1, NDUFB10, RAB7A, ITGB1, EHD2, RACK1, TMEM43, ANXA8, HNRNPK, EML2, USP7, ATXN10, PSMA3, ARPC1A, UBE2V2, ERO1A, CPT1A, SUPT16H, FKBP4, TYMP, SSBP1, ANXA5, PDLIM5, RPS20, HGS, HBG2, EEF1B2, JUP, NPTN, SH3BGRL3, ATP5MG, PSMB2, TAGLN2, ACTA2, ATP5PO, RPS18, FKBP2, LUC7L2, CAB39, APOA4, COL14A1, UQCRC2, RPSA, MAT2A, PCBP2, PGLS, LDHA, RUVBL2, RPL4, FN1, SMARCA4, HDGF, PSMB8, AK2, TFRC, PCK2, CSK, CMPK1, RPL34, CYB5R3, GPD2, COPS6, CAPG, GSTK1, LRRC59, SERPINF2, PHGDH, THY1, NACA, PPL, PFKM, SCFD1, API5, PLS3, SEC24C, RPL13, FGB, DDX39B, GPX1, U2AF2, REEP5, TMT1A, CYB5R1, PGD, LIMA1, F11R, CNN2, TGFBI, EIF3I, PDIA5, RPS14, HSPB1, RCN1, TMPO, PRDX5, TUBB4B, RPS6, NPEPPS, LMNB2, SSH3, ANP32B, MRPL12, DPYSL3, TAPBP, COL1A2, ACTL6A, TJP2, KHDRBS1, ECHS1, DYNLL1, PGAM1, DUSP3, SERPINH1, CRYZ, TUBA1C, EFHD2, MTPN, DPYSL2, PCNA, NARS1, RPS9, HSPH1, SF3A3, PGK1, SCARB2, USP14, FLNB, NAMPT, UFL1, RPS21, CCAR2, ACOT7, RAB5C, TNS1, RDH11, LTA4H, CCT3, CRKL, RPS11, SH3BP1, ARHGAP1, LAMA4, CD44, TWF2, TPD52, AHCYL1, GRB2, GSTP1, HLA-DRA, HNRNPU, FLOT2, UPF1, XRN2, CALR, SERPINA1, VTN, GCN1, SMC3, HINT1, CYC1, CORO1B, TUBA4A, MYH9, SEC13, CAPZA2, SPCS3, PSMD2, CACYBP, OPA1, MAP4, ZMPSTE24, S100A6, ARL6IP1, FHL2, IMPDH2, CLIC1, MNDA, NUP214, COTL1, VASP, CCT8, TXNDC17, QDPR, PSMA6, SORD, VDAC2, MFGE8, NAA15, YWHAQ, DCD, MACROH2A1, RAD23B, MARCKS, SLC25A24, PPP1CB, PTPA, BLVRB, RAB18, GNB2, ADK, DNAJA1, TAGLN, HSP90B1, ARFGEF1, SRRT, GBE1, HNRNPUL1, COX4I1, PARK7, HEXB, COX5B, MYH11, DDX1, TUBB6, TMED5, SLC25A6, ELOC, ANXA1, PSMC1, ADPRS, LUM, HPX, RBMX, PKM, PTGES3, ACLY, APOA1, C9, RARS1, EHD4, TCERG1, MDH1, ATP6V1B2, PRDX2, TBCB, TARS1, KRT18, CALU, HSPE1, SLC4A1, DDX21, METAP1, PALLD, PSMB1, STK24, PPA2, UBA1, RPL18, SNRNP40, NSFL1C, BZW2, RPL5, ANXA7, CD9, FERMT2, SRC, NSF, CTSB, SEC63, TOMM40, RPL36, HBA1, AP1B1, RPS7, ACADM, DHRS7, STRAP, ATAD3A, SMU1, RNPEP, RPA1, HSPA9, LMNA, MTHFD1, EFTUD2, ATIC, XRCC6, A2M, GFPT1, TCP1, MATR3, FARSB, HNRNPR, ARPC3, EIF3L, NUCB1, LAMB1, FBLN2, CAPRIN1, EMILIN1, PSMC2, ACAA2, NID1, SF3B1, MAT2B, RPL8, CP, DECR1, TF, SMC1A, S100A11, NES, PPIB, NONO, ARL8B, ADH5, CSRP1, CAPNS1, YWHAE, PFN1, NOP56, SLC2A1, RNASE3, IDH2, KLC1, NPM1, PSMB3, CTNND1, SSB, MGST1, NAE1, ABCE1, PRMT5, MSN, PRKCSH, STIP1, RNPS1, HNRNPH2, EIF2S2, VBP1, COL15A1, SFXN1, TMED9, EIF3F, NDUFS3, SERPINA3, SHMT2, DCN, CD59, TOP2B, TFAM, VDAC1, HNRNPM, RPS5, AHNAK, ALDH1B1, RPL32, PDLIM1, EMC2, SRP9, HUWE1, RPL31, ILF2, MTA2, IST1, JCHAIN, TARDBP, BCAP31, COX7A2, SF3B2, ECH1, VAPA, VWF, EIF3A, SPTAN1, SF3B3, VPS4B, CCT5, RBM14, EIF3M, USO1, HNRNPA3, HSPA4, EHD1, LDHB, TACSTD2, CNOT12, TRAP1, CSE1L, S100A9, CDC37, SEC61A1, MYL9, SRPRA, CHMP4B, PSIP1, DYNC1LI2, VPS26A, NELFCD, TPI1, RAB1A, PTPN6, MCM6, CCT2, ANXA6, AP2A1, CANX, OAS3, VIM, CAND1, LMAN1, C5, COL6A1, ITGA6, RAB3GAP2, ITIH1, HNRNPH1, ACTN4, NAP1L1, SUCLG2, C1S, SH3BGRL, CS, ACTR1A, RNH1, SDHB, RPS8, CTSC, ACTR3, CNPY2, AOC3, KIF5B, CAV1, PSMA5, COPS2, RHOA, SOD2, RPL29, TMED2, HNRNPA2B1, GOT2, ACTN1, LARS1, CORO1C, PAK2, MPO, EIF3B, ADRM1, RPL21, SNX2, PRELP, TLN1, IARS1, ACTR2, PDCD6IP, PFN2, RPRD1B, PFKL, TMOD3, RPS17, NAGK, RAB10, COL3A1, ADAR, LETM1, SNRPD2, CKAP4, PSPC1, CFL1, MAPRE1, PTGR1, WDR77, COL12A1, SRP72, ACADVL, HIBADH, HSD17B10, TES, DNPEP, ARPC2, SLC25A11, CCAR1, GAPDH, TOR1AIP1, RBM8A, PGM1, EZR, RPN1, PTPN11, PSMD7, YWHAB, UBA6, TPT1, PDHA1, EIF3G, EIF4E, SEC31A, PDLIM7, HNRNPUL2, PDIA4, CSDE1, DNAJC7, ZC3HAV1, KNG1, PGM2, VCAN, SLC25A5, PGRMC2, RPL7A
Column: 41598_2021_87003_MOESM5_ESM.xlsx-OCT-Gene_name
Caption: both models is well explained, and that the samples are perfectly separated (Supporting Fig. **S4**)  Supplementary Table S4

Paper: PMC8027873
